Paper: PMC11047512
Source: Rummagene, which extracts columns of genes from supplementary tables. Genes are given as human symbols even where the study used another organism, and not in the table's order.

Column: antioxidants-13-00428.nxml-Table_5-Groups; antioxidants-13-00428.nxml-Table_6-Groups
Genes (7): CLIC1, GPANK1, C6orf47, PRB3, WHR1, MSH5, BAG6
